Paper: PMC10241223 (part 1 of 2)
Gene lists read by software from the paper's tables and supplementary files (Rummagene). Names were converted to human gene symbols, whatever the organism studied; row order is not kept.

Column: mmc7.xlsx-Table_S6_Sheet_11-Unnamed_2
Caption: to compare the critical regulators of early organogenesis in humans and mice (Figures S5H–S5M; **Table S6**)  Table S6. GO and regulon networks, related to Figure S5This table contains the GO terms of the regulon module of human and mouse regulon comparison and the regulon networks of selected transcription factors
Genes (418): AAMDC, AARD, AASS, ABCD4, ABLIM1, ACSL6, ACTG1, ADAM33, ADAMTSL1, ADGRA2, AFF3, AGFG2, AHNAK, AKAP9, AKT2, ALG10, AMIGO2, ANGPT2, ANGPT4, ANO1, AOPEP, AP2S1, ARG1, ARHGAP31, ARID3A, ARID5B, ARL3, ART1, ATP1B1, AZI2, BAZ2B, BCO2, BCOR, BMP4, BNC2, BST2, C1orf21, CACNG4, CALD1, CAMKV, CBX8, CCDC42, CCDC68, CCN1, CDIN1, CDK6, CDKN1C, CDKN2B, CDX2, CEBPD, CGNL1, CHMP4B, CHRM2, CHST9, CLCF1, CMTM7, CNTLN, CNTN4, CNTNAP2, COL13A1, COL14A1, COL1A2, COL3A1, COL6A2, COLEC10, CPE, CRABP2, CRB2, CREB3L1, CRTC2, CSRP2, CTDSP1, CTSO, CTTNBP2, CXCL12, CYGB, CYSLTR1, CYTH1, CYTL1, DACT2, DACT3, DBP, DCN, DEDD, DHCR24, DLG2, DLK1, DMD, DOCK9, DPEP1, DPP10, DPP6, DYRK2, ECE1, EDNRB, EEPD1, EFHD1, EGR1, EIF4E3, EMC4, EPHA7, EPHB3, EPSTI1, ERBB4, ERC2, ERCC1, ERICH1, ETV1, ETV5, EVX2, EYA2, EZR, FAM110A, FAM162B, FAT1, FAT4, FBLN5, FGD6, FIBIN, FOS, FOXF1, FOXF2, FOXG1, FOXK1, FOXP1, FOXP2, FOXP4, FREM1, FXYD6, FZD8, GABARAPL1, GATA3, GCA, GDNF, GFRA1, GGT5, GHR, GLUL, GNAS, GNG10, GOLGA7, GPR162, GPR20, GPX8, GRAMD1A, GRID2, GULP1, H2BC5, H4C8, HAND1, HERC4, HES1, HHIP, HIBADH, HIC2, HLX, HMGA2, HMGB1, HOXA10, HOXA11, HOXA4, HOXA7, HOXA9, HOXB4, HOXB6, HOXC10, HOXC6, HOXC8, HOXD1, HOXD11, HS3ST3A1, HSP90AA1, HSPA12A, ID2, IER5, IGDCC3, IGF2, IGFBP3, IGSF3, IL17D, IMPDH1, INPPL1, IRF1, ITGA3, ITGB5, JAG1, JAK1, JAM3, JDP2, KCNK12, KCNN2, KCNS3, KCTD15, KDM4A, KDM8, KIFC3, KRT19, KRT24, KRT8, LAG3, LEKR1, LGR4, LIX1, LMOD1, LPAR1, LUM, MAB21L2, MACROH2A2, MAF, MAPK3, MBOAT2, MDFIC, MEIS1, MEIS2, MESP1, METTL24, MFAP4, MIDN, MLLT3, MMP2, MNAT1, MPPED2, MPZL1, MRAP2, MYCN, NAALAD2, NFAT5, NFE2L2, NHERF1, NHS, NINJ1, NKX1-2, NKX2-3, NKX2-5, NOTCH2, NPW, NRP2, NRTN, NRXN3, NTF3, NTRK2, NUMBL, NXF3, ODF2L, OSBPL9, OSR1, PACSIN3, PAMR1, PARM1, PAX9, PCDH7, PCMTD2, PCNX2, PDCD4, PDE3A, PDE4DIP, PDGFD, PDGFRA, PDS5B, PELI2, PER2, PHACTR2, PHLDB2, PITPNC1, PITX2, PJA1, PKDCC, PKIG, PKNOX1, PLAGL1, PLCL1, PLEKHA5, PLEKHH2, PLPPR5, PLXNA2, PLXNA3, PMP22, PNLIPRP2, POLB, PPIC, PPP1CB, PPP2R3A, PPP3CA, PRICKLE1, PRKD1, PRNP, PRPF39, PRR16, PRSS23, PTCH1, PTCHD1, PTGER4, PTPRK, RAB11A, RAB11FIP1, RAB4A, RAD50, RADIL, RALGAPA1, RALYL, RBM46, RBPMS, RERE, RGS2, RGS3, RHOBTB3, RHOU, RIMS1, RND3, RSPO2, RUNX1T1, S1PR3, SACK1D, SALL4, SCN7A, SDC2, SDCBP, SEMA4C, SERINC3, SERPINB6, SERPINE3, SGCE, SH3BP4, SHC2, SIRAL2, SKIL, SLC16A3, SLC1A2, SLC2A1, SLC2A12, SLC38A2, SLC5A6, SLC7A2, SLC7A8, SLITRK6, SMAD3, SMAD9, SMC1B, SMOC1, SMOC2, SMTNL2, SMYD2, SNRPN, SNTG1, SOCS1, SORBS3, SORL1, SOS2, SOX11, SPARC, SPATS2L, SPECC1L, SPEG, SPRY4, SPTBN2, ST3GAL6, ST6GALNAC6, STEAP2, STOM, STX16, SUB1, SVBP, SYT6, TAF9B, TAFA1, TBX3, TBX4, TBX5, TC2N, TCF21, TEKT3, TET1, TFAP2C, TFEC, TGFBR3, TGIF1, TIPE1, TLE3, TLE5, TMBIM6, TMEM200A, TMEM200B, TMEM92, TMPRSS6, TNFAIP8, TOP3A, TPST1, TRIB2, TRIM8, TSHZ3, TSPAN4, TUT4, TWIST2, UAP1, UPK1B, UQCC1, UST, VASN, VCAN, VEGFA, VENTX, VHL, WNT2B, WNT4, WNT5A, YAP1, ZBTB10, ZBTB44, ZC3H7B, ZDHHC9, ZFP42, ZFYVE9, ZMIZ1, ZNF300, ZNF302, ZNF516, ZNF548, ZNF568

Column: mmc7.xlsx-Table_S6_Sheet_12-Unnamed_2
Genes (573): ABLIM1, ABTB3, ACVR1B, ACVR2A, ADAM17, ADAMTS9, ADGRL1, ADORA2B, AGRN, AIF1L, AIG1, AKAP9, ALG11, ALX4, AMD1, AMIGO2, ANKS1B, ANO4, APLP2, APPL1, ARF5, ARHGDIG, ARHGEF5, ARID3A, ARID5B, ARL4C, ARL8A, ARPP21, ASIC4, ATF7IP, ATG14, ATP1B3, ATP2B1, ATP5IF1, ATP6V1H, B3GNT2, B4GALT6, BBS9, BCAP31, BCL2L11, BDNF, BEX2, BMF, BMP7, BRINP3, BTG1, C1QL1, C1QL3, C20orf96, C6orf141, CA8, CACNA1A, CACNA2D3, CACNB3, CALHM2, CAPN1, CASTOR2, CAV1, CAV3, CBFA2T3, CCDC3, CCDC80, CCDC92, CCN1, CCND1, CCNG2, CD151, CD164L2, CD24, CD9, CDC42EP1, CDC42EP3, CELF4, CGN, CHGA, CHGB, CHST8, CIRBP, CKB, CLDN1, CLDN3, CLDN7, CLIC5, CLVS2, CNKSR2, CNNM4, CNOT6L, CNTNAP2, COL11A2, COL2A1, COL8A1, COL9A1, COL9A3, COMMD5, COMTD1, CPEB1, CRABP2, CRLF1, CRNKL1, CTDSP1, CUX2, CXCL12, CXXC5, CYB561, CYP26C1, DACT1, DCAF15, DCLRE1C, DEDD, DGKZ, DIPK1A, DLG2, DLK2, DLL4, DLX5, DMKN, DMRTA2, DSTN, DUSP1, EDIL3, EDN1, EEF1A1, EFNA4, EFNA5, EGFR, EHBP1, EHMT2, EIF1, EIF4A2, EIF4EBP1, ELL, ELOVL7, EMID1, EMP2, EMX2, EPHA7, EPHB2, EPN2, EPN3, ERBB4, ERRFI1, ESRRG, ETV5, FAM222A, FBLIM1, FBRSL1, FBXO3, FBXO44, FEV, FGF13, FHAD1, FILIP1L, FLI1, FLT1, FMO2, FN1, FNDC3A, FOS, FOXE1, FOXF1, FOXG1, FOXL2, FOXN3, FOXO4, FRAS1, FRMD4A, FRMD6, FRMPD1, FRMPD4, FRS3, FSCN1, FTH1, FUNDC1, FZD1, FZD4, GABRA1, GABRB2, GAD1, GAD2, GADD45B, GALNT3, GALNT6, GAS1, GAS2, GATA2, GATA3, GBX2, GCNT2, GDAP1L1, GDF6, GDI1, GGA1, GJA4, GLIPR2, GPR160, GPRC5C, GRAMD1A, GRB10, GRB7, GRIA1, GRIA2, GRIA3, GRIA4, GRIK2, GSN, GYG2, H3-3A, H3-3B, H4C11, H4C8, HAND1, HAND2, HAS2, HES1, HEY1, HEY2, HHEX, HLA-C, HMBOX1, HMGA1, HMGA2, HMX2, HNF1B, HOMER2, HOMER3, HOXA10, HOXB1, HOXB5, HOXB7, HOXC5, HOXD13, HOXD9, HS6ST1, HSP90AA1, HSPA1A, HSPH1, HTRA1, ID1, ID2, ID4, IGDCC3, IGFBP2, IGFBP4, IGFBP7, IHH, IKZF2, IL11RA, INF2, INO80, INPP5F, INTS15, IRF2, IRF6, IRX1, IRX2, IRX3, ISYNA1, ITGA6, ITGA8, ITGB1, IVNS1ABP, JAG1, JAG2, JARID2, JDP2, JPH4, KANK1, KCNC3, KCNK1, KCNMA1, KCNN2, KCTD1, KCTD8, KIF3C, KIF5B, KITLG, KLF5, KRT19, KRT23, KRT8, L1CAM, LAMA5, LAPTM4A, LEPR, LGI2, LHX1, LHX5, LIMCH1, LIN28A, LLGL2, LMO4, LPIN1, LRATD2, LRMDA, LRRC1, LRRTM1, LSAMP, LTBP1, MAB21L2, MAGI1, MAL, MAP7, MDK, MECOM, MEIS1, MEIS2, MET, MEX3D, MID1, MINK1, MKRN2, MMP11, MPP2, MPPED2, MRAS, MRPL40, MSX1, MTSS2, MTURN, MYL12B, MYLIP, MYOD1, NCOA2, NDST3, NEGR1, NFAT5, NFIC, NFKB1, NKX2-3, NLGN2, NOS1AP, NPNT, NPY, NR0B1, NRARP, NRK, NRP1, NRTN, NRXN3, NTF3, NTF4, NTRK2, NTRK3, NUDT4, NXPH4, OBSL1, ONECUT3, OPCML, OPTN, ORC4, OSR1, OTUD1, OTX1, OVOL1, PABPC1, PACSIN3, PAK1, PAK3, PAK6, PALMD, PAMR1, PAN3, PARD3B, PARP11, PATJ, PAX2, PAX5, PBX1, PBX2, PCDH10, PCDH19, PCDH7, PCDH9, PCSK2, PDE4D, PDHB, PDIA6, PDZD4, PENK, PERP, PFKFB3, PFN1, PGAP2, PHACTR2, PHLDA3, PHLPP1, PHOX2A, PIEZO2, PIP5K1C, PITPNC1, PKNOX1, PKP4, PLCB3, PLEKHA1, PLET1, PLK2, PLP1, PLVAP, PMP22, PNOC, PPDPF, PPM1H, PPP1R3B, PPP2R2B, PPP2R5A, PRDM12, PRDM16, PRDM6, PRICKLE1, PRKD2, PRR14, PRR5L, PRRX1, PRTG, PSME1, PTBP3, PTHLH, PTPN3, PTPRG, RAB11FIP1, RAB11FIP2, RALGPS2, RANBP1, RARA, RARB, RASGRP1, RBM47, RDH10, RERE, REST, RFFL, RFX1, RFX7, RGS3, RGS5, RHOB, RHOC, RHPN2, RIMS2, RNF182, RORB, RSPO4, RUNX1T1, RYBP, SACK1F, SALL1, SALL3, SAMD1, SAP130, SATB1, SCT, SCUBE3, SDC4, SDF4, SDK1, SELL, SEMA3A, SEPTIN8, SERPINE2, SERPING1, SERTAD2, SESN3, SESTD1, SH2D3C, SHANK1, SIM1, SINHCAF, SIPA1L1, SIX3, SIX4, SKAP1, SKIL, SLAIN2, SLBP, SLC12A4, SLC12A5, SLC22A23, SLC25A22, SLC29A1, SLC2A3, SLC30A7, SLC39A11, SLC4A4, SLC7A5, SLC7A8, SLCO3A1, SMAD6, SMAD7, SMC3, SMOC1, SNAP25, SOAT1, SOCS1, SORBS1, SORBS3, SOST, SOX11, SOX7, SPAG11B, SPATS2L, SPINT1, SPRY1, SPRY2, SRC, SRGAP1, SRL, SS18, SSBP2, SSBP4, ST14, STK26, STRN3, SURF4, SYBU, TAC1, TAF4, TAL1, TARBP1, TBC1D1, TBCC, TBX1, TBX2, TBX20, TBX3, TCF21, TCF7L1, TET2, TFAP2A, TGIF1, TINAG, TMEM171, TMEM200B, TMEM37, TMEM59L, TMSB10, TMSB15A, TNNT3, TOX, TPM1, TPT1, TRPC4, TRPV4, TRRAP, TSC22D1, TSKU, UNC5C, USP25, USP34, VKORC1L1, VSTM2A, VSTM2L, WDR86, WLS, WNT11, WNT3, WNT6, WTAP, WWC2, XKR4, YBX1, YPEL2, YPEL3, ZBTB4, ZCCHC12, ZDBF2, ZDHHC12, ZFAND6, ZFHX2, ZFP36L1, ZFPM2, ZMIZ2, ZNF853, ZNRF3

Column: mmc7.xlsx-Table_S6_Sheet_13-Unnamed_2
Genes (710): AACS, ABCA1, ABCA13, ABCA9, ACKR3, ACOT7, ACOX2, ACOXL, ACTA1, ACTC1, ACTN3, ACTN4, ACVR2A, ADGRL2, ADGRV1, ADRA2C, AFF1, AFF3, AGL, AKAP13, AKAP7, AKT1, ALDH1A2, ALDH1B1, ALDOA, ALPK3, AMMECR1L, AMOTL2, ANK1, ANKRD2, ANOS1, ANXA6, AOPEP, APCDD1L, ARC, ARHGAP18, ARHGAP20, ARHGEF2, ARHGEF26, ARID5B, ARL4A, ARL4C, ARL6, ARL6IP5, ARMCX1, ARMCX2, ARPP21, ART3, ASB18, ASRGL1, ATOH8, ATP10D, ATP2B1, ATP5ME, ATRN, AWAT2, B3GALT2, B3GNT9, B4GALT2, BARX2, BASP1, BBX, BCAT1, BCORL1, BIN1, BLCAP, BMP6, BMP7, BOK, C1QL4, C1QTNF3, C1orf159, C2, CA11, CACNB1, CADM1, CALCR, CAMK2A, CASK, CASQ2, CCDC141, CCDC88C, CCND2, CCND3, CCNE1, CD164, CD247, CD274, CD36, CD82, CDC42EP2, CDC42EP3, CDH13, CDH15, CDH4, CDKN1A, CDKN1C, CDON, CECR2, CELF2, CELF4, CEP72, CFL2, CFLAR, CHPF, CHPT1, CHRDL1, CHRM3, CHRNA1, CHRNB1, CHRND, CHRNG, CHST11, CINP, CKAP5, CLCN5, CLMN, CLPTM1L, CNKSR3, CNNM2, COL18A1, COL19A1, COL1A2, COL22A1, COL4A1, COL5A1, COLQ, COMMD3, CREB3L2, CRY2, CSGALNACT2, CSRNP2, CTDSPL, CTHRC1, CTNNB1, CUX2, CXXC5, DAAM1, DACT1, DAG1, DAND5, DAPK2, DBN1, DDAH1, DDAH2, DDIT4, DDR1, DEAF1, DENND1B, DENND4A, DES, DIO2, DISP1, DLEU7, DLGAP4, DMPK, DNAH2, DNAJB4, DNAJB9, DNAJC16, DNAJC5B, DNAL1, DOCK11, DOCK9, DPP6, DPY19L3, DRC4, DSEL, DST, DUSP22, DUSP4, DUSP6, DVL1, DVL3, DYNC1I1, DYNC2I1, DYRK1B, E2F8, EDEM3, EDN3, EFNA5, EFNB1, EHD4, EMP2, EN1, ENO1, ENO3, ENPP3, ENPP6, ENTPD6, EPHA7, EPHB2, ERBB3, ERRFI1, ETV1, EXD2, EYA1, EYA2, EYA4, FAM110B, FAM174B, FAT3, FBXL7, FBXO10, FBXO36, FBXW4, FGD6, FGF12, FGF5, FGF8, FGFRL1, FIBIN, FIGN, FILIP1, FLNA, FLNC, FMOD, FMR1, FNDC3B, FNDC5, FOLR1, FOXC1, FOXD1, FOXL2, FOXO1, FOXO4, FRMPD1, FRY, FST, FSTL4, FXYD6, FYN, GABPA, GABRG3, GALNT6, GAS1, GATD1, GATM, GBF1, GDPD5, GLCE, GLIPR2, GLIS3, GNAS, GNGT1, GOPC, GPC1, GPC3, GPC6, GPM6B, GPR12, GRAMD1B, GRB10, GRIK5, GRIN2A, GRIN3A, GSTM3, GYG1, HARBI1, HBEGF, HDAC11, HDX, HERPUD1, HEXD, HEYL, HHIP, HIPK3, HOMER3, HOXA6, HOXC5, HOXD3, HRC, HS6ST2, HSD17B4, HSPA5, HSPB1, HSPB2, HYCC2, IFFO1, IGDCC4, IGF1R, IGF2, IGFBP3, IGFBP5, IL34, IMPDH1, INO80B, IP6K3, IQCK, IRAG2, IRS1, ISLR, ISM1, ITGA11, ITGA3, ITGA6, ITGA9, ITPR2, ITPRID2, ITSN2, JAM3, JOSD2, JSRP1, JUN, KAZALD1, KCNF1, KCNJ12, KCNQ5, KERA, KIRREL3, KLHL13, KLHL31, KLHL40, KLHL41, KLHL7, LANCL2, LARGE1, LBX1, LGI2, LIFR, LIG4, LIMA1, LMCD1, LMO1, LMOD1, LMOD3, LNX1, LNX2, LPIN2, LPIN3, LPP, LRIG3, LRRFIP1, LRRK2, LRRN1, LRRN3, LSM6, LTBP2, LYG1, LZTS2, MACC1, MACF1, MAMDC2, MAML3, MAMSTR, MAN1A2, MAN1C1, MAPK15, MAPK1IP1L, MAPK8IP1, MARCHF3, MARCKS, MAST4, MCU, MCUB, MDFI, MDM2, MEF2A, MEF2C, MEGF10, MEOX1, MEOX2, MEST, MET, MICAL1, MISO1, MLLT3, MMP11, MOSPD1, MOXD1, MRAP2, MRLN, MSRA, MSRB3, MSTN, MTERF2, MUSK, MUSTN1, MXD4, MYBPC1, MYBPC2, MYBPH, MYC, MYCL, MYF5, MYF6, MYL11, MYL9, MYO16, MYO18A, MYO5C, MYOG, N4BP2, N4BP3, NAGLU, NAV2, NAV3, NBEA, NCALD, NCAM1, NCKAP5L, NCOA1, NCOA6, NCOR2, NDC80, NEB, NEDD4L, NEGR1, NEIL2, NES, NET1, NEXN, NFASC, NFIL3, NKAIN4, NKX3-1, NLGN3, NLGN4X, NOTUM, NPEPL1, NPEPPS, NPNT, NPPB, NR2F2, NR3C1, NTN1, NXN, NXPH2, OCIAD2, ODC1, OLA1, OLFML2B, OSBPL6, OTUB2, PALLD, PALM2AKAP2, PAPPA, PBXIP1, PCBP4, PCDHGA12, PCDHGA5, PCLO, PCSK5, PDE4D, PDE4DIP, PDGFA, PDGFC, PDGFD, PDGFRL, PDLIM4, PDLIM7, PDZRN3, PEG10, PEG3, PGBD5, PGF, PGS1, PHACTR2, PHLDA1, PHLPP1, PKIA, PKNOX2, PLA2R1, PLAAT3, PLAC9, PLAGL1, PLCB4, PLCE1, PLEC, PLEKHG1, PLEKHH1, PLEKHH2, PLK3, PLOD2, PLPPR1, PLS3, PLXNA1, PNMA8A, PNMA8B, POLG, POU4F1, POU6F2, PPFIA4, PPM1K, PPP1R14B, PPP1R3A, PRKAR2A, PRKG1, PRR5, PRUNE2, PSD4, PSEN2, PTK7, PTPN3, PTPRD, PTPRK, PTPRT, PURB, PWWP3B, PYCR1, PYGM, RAB15, RAB31, RAD21, RALGPS2, RAMP3, RAP1GAP, RAP2C, RAPH1, RAPSN, RASL11B, RASSF4, RBAK, RBFOX1, RBFOX2, RBM20, RBM24, RBMS1, RBMS3, RBP1, RBPJ, RET, RFNG, RGMB, RGS16, RGS20, RICTOR, RIPOR2, RNF152, RNF217, RORA, RRAGD, RREB1, RXRG, RYR1, SACS, SAMD5, SAMTOR, SCD5, SCHIP1, SDK2, SEC16B, SEL1L, SELENOW, SEMA3A, SEMA3C, SEMA3D, SERINC2, SFRP5, SGCA, SGCD, SH2B2, SH3BP5, SH3GLB1, SHISA2, SHISAL2A, SIGLEC14, SIRT2, SIX1, SIX4, SKP2, SLC12A2, SLC16A8, SLC24A3, SLC44A1, SLC44A2, SLC46A3, SLC7A5, SLF2, SLITRK2, SLITRK4, SMARCD3, SMTNL1, SNAP29, SNCAIP, SNCG, SNTB1, SNTG2, SOCS1, SOWAHB, SOX4, SPART, SPEG, SPG21, SPRY1, SPRY2, SPRY4, SRL, ST3GAL5, ST8SIA2, STAC3, STAT3, STC1, STC2, STK25, STK3, STX1A, SULF2, SV2A, SVIL, SYDE2, SYNC, SYNE1, SYNPO2L, SYNRG, SYPL2, SYT3, TAFA4, TAFA5, TAGAP, TANK, TBC1D22B, TBC1D23, TBC1D4, TBX1, TBX3, TCEA3, TCEAL7, TCERG1L, TCF12, TCF3, TCF7L2, TEAD4, TEF, TEKT5, TFF3, TGFB2, THRB, TIMP3, TIPE3, TLE4, TMCC3, TMEM100, TMEM108, TMEM123, TMEM132A, TMEM182, TMEM201, TMEM35A, TMEM47, TMEM53, TMEM64, TMTC1, TNFAIP3, TNFRSF19, TNK2, TNNC1, TNNC2, TNNI1, TNNI2, TNNI3K, TNNT3, TPK1, TPM1, TPM2, TRIB1, TRIB2, TRIM16, TRIM26, TRIM45, TRIM54, TRIM66, TSC22D2, TSHZ2, TSHZ3, TSPAN2, TSPAN9, TSPYL5, TTC13, TTN, TUBB2B, UACA, UBE2D1, UGT3A1, URGCP, USP2, USP40, USP46, VASH2, VASP, VDAC3, VGLL2, VGLL3, VIPR2, VMA21, WDR44, WIPF3, WIZ, WNT16, WSCD1, WWTR1, YWHAZ, ZBTB1, ZBTB18, ZC3H7B, ZCCHC24, ZEB1, ZFAT, ZFHX2, ZHX2, ZMIZ1, ZNF10, ZNF37A, ZNF454, ZNF568, ZNF703, ZNF706, ZNF787, ZSCAN16, ZYX

Column: mmc7.xlsx-Table_S6_Sheet_14-Unnamed_2
Genes (1055): ABR, ACACA, ACBD5, ACBD7, ACKR3, ACSL6, ACTG1, ACTL6B, ACVR2A, ACVR2B, ADAMTS5, ADAMTSL1, ADCY2, ADCYAP1, ADCYAP1R1, ADGRA1, ADGRG1, ADGRL3, ADNP2, ADRA1A, AGAP1, AK4, AKAP1, AKT3, AMD1, AMER2, AMIGO1, AMOT, AMOTL2, ANGEL2, ANKRD28, ANKRD6, ANTXR2, AP3M2, AP4E1, AP5M1, APAF1, APBA1, APBA2, APCDD1, APLP2, APOLD1, ARHGAP12, ARHGAP21, ARHGAP33, ARHGAP9, ARHGEF7, ARK2C, ARL4A, ARL4C, ARL4D, ARNT2, ARPP19, ARVCF, ARX, ASCL1, ASIC4, ASPNAT, ASTN1, ASTN2, ATL1, ATOH1, ATOSA, ATOSB, ATP1B3, ATP8A1, AUTS2, AXIN2, AZIN1, BACH2, BAHD1, BARHL1, BARHL2, BARX2, BAZ2B, BBIP1, BCL2, BCL7A, BEND3, BEND5, BHLHE22, BMI1, BMP7, BMPR1B, BOC, BOD1, BRCA1, BRD10, BSCL2, BTBD17, BTG1, BTG2, C1QL1, C1orf21, CABP7, CACHD1, CACNA1B, CACNB4, CADM1, CALM1, CAMK2N1, CAMK2N2, CAMKV, CAMTA1, CANX, CASZ1, CBFA2T2, CBLB, CBX2, CCDC181, CCDC182, CCDC25, CCDC50, CCDC85C, CCDC88C, CCND1, CCND2, CCNJ, CCNL1, CCP110, CDC25B, CDC42EP2, CDC42EP4, CDH10, CDH2, CDK2AP1, CDKL5, CDKN1B, CDKN1C, CDKN2AIP, CDKN2D, CECR2, CELF2, CELSR1, CELSR2, CENPF, CEP15, CEP55, CFAP184, CFAP77, CHD2, CHD3, CHD7, CHD9, CHMP1B, CHN1, CHRDL1, CHRNA4, CHRNA7, CHST11, CHST15, CHST8, CHSY3, CKB, CLASP1, CLIP1, CLVS2, CNIH1, CNR1, CNTFR, COPG2, CORO2B, CPAP, CRABP2, CRAMP1, CRB2, CSKMT, CSNK1E, CSRNP3, CTNND2, CTXN1, CUX1, CXCR4, CXXC4, CYP26B1, CYP39A1, CYP46A1, CYP51A1, DAAM1, DACH1, DACH2, DBX1, DCC, DCLK2, DCT, DCTN1, DDAH2, DDC, DDIT4, DDIT4L, DDX5, DEK, DENND2B, DENND5B, DHCR24, DHX40, DIS3L, DISP3, DIXDC1, DLGAP2, DLGAP3, DLL1, DLL3, DNAJB5, DNAJB9, DPYSL2, DPYSL3, DPYSL5, DRG1, DSCAM, DTNA, DTX4, DUSP10, DUSP16, DUSP4, DYNLL2, DYNLT2B, DZIP1L, E2F8, EBF1, EBF2, ECE2, ECEL1, EDNRB, EEIG2, EFNB3, EHBP1, EIF1B, EIF5, ELAVL3, ELAVL4, ELK4, ELOVL6, EMID1, EMILIN2, EML1, EN1, EN2, ENC1, ENHO, EP300, EPB41, EPB41L3, EPB41L4A, EPB41L5, EPC1, EPHA3, EPHA4, EPHA5, EPHA7, EPHB1, EPHB2, EPHB3, ERBB4, EXD2, EXOC6, EYA4, EZH2, FABP7, FAM110A, FAM124A, FAM171A2, FAM171B, FAM181A, FAM181B, FAM204A, FAM222A, FASN, FAT4, FBXL20, FBXL7, FBXO46, FBXW7, FDFT1, FEM1C, FEV, FEZ1, FEZF2, FGF13, FGF14, FGF4, FGFR2, FGFR3, FHOD3, FILIP1, FLRT1, FMN2, FNDC5, FOXB1, FRMD4A, FRMD4B, FRY, FYN, FZD10, FZD7, G3BP2, GAB2, GABARAPL2, GABBR1, GABRB2, GABRB3, GADD45G, GALNT13, GAP43, GAREM2, GATA2, GATA3, GBX1, GCG, GDPD1, GFRA1, GINS3, GJA8, GKAP1, GLI2, GLIS2, GLRA1, GMFB, GNAI2, GNAL, GNAS, GNB2, GNG4, GPAT4, GPBP1, GPM6B, GPR12, GPR137C, GPR180, GPR19, GPR27, GPR45, GPRASP1, GPRC5B, GPT2, GRAMD4, GREM1, GREM2, GRIA4, GRID2, GRIK3, GSE1, GSK3B, GSPT2, GSX2, GTF2A1, GTF2F1, H1-0, H1-10, H1-2, H1-4, H1-5, H2AC14, H2BC14, H3-3A, H3-3B, H4C1, H4C16, H4C8, HCN2, HDAC4, HDLBP, HECTD2, HEG1, HELT, HES4, HES5, HES6, HEY2, HHIPL1, HIPK2, HK3, HMGB1, HMGB2, HMGB3, HMGCS1, HMGN1, HNRNPA2B1, HNRNPA3, HNRNPAB, HNRNPH3, HNRNPL, HNRNPU, HOXA2, HOXA3, HOXA4, HOXA5, HOXA6, HOXA9, HOXB2, HOXB3, HOXB4, HOXB8, HOXB9, HOXC4, HOXC6, HOXC9, HOXD3, HOXD4, HOXD8, HPCAL4, HS3ST3A1, HS3ST3B1, HS6ST1, HSF2, HSP90AA1, HSPA1A, HSPH1, HYCC1, ICA1L, ID1, ID4, IDH1, IGDCC3, IGF2BP1, IGF2BP3, IGFBP2, IGFBPL1, IGSF8, IGSF9B, ILDR2, INAFM2, ING1, INPPL1, INSC, INSM1, IQGAP2, IRS1, IRX1, IRX2, IRX3, IRX5, ISL1, ISLR2, ITGA6, ITGB8, ITSN1, JAG1, JAM2, JMJD1C, JPH3, JUND, KATNAL1, KBTBD11, KCNA2, KCNC1, KCNF1, KCNH2, KCNH8, KCNIP1, KCNJ5, KCNK10, KCNN3, KCNQ2, KCNQ3, KCNQ4, KDM3A, KDM7A, KIAA0232, KIAA0586, KIF16B, KIF1A, KIF1B, KIF20A, KIF21A, KIRREL2, KIRREL3, KIT, KLF13, KLF3, KLF7, KLHDC8A, KLHL24, KLHL35, KMT2A, KNL1, KPNA2, LBR, LCOR, LCORL, LENG1, LFNG, LGR4, LHX2, LHX3, LHX5, LHX9, LIN28A, LIN9, LIPG, LMF1, LMO3, LMTK1, LONRF3, LPAR4, LRAT, LRIG1, LRP2, LRP8, LRRC36, LRRC4, LRRC4B, LRRC8B, LRRC8D, LRRN1, LRRN3, LRRTM2, LRTM1, LSAMP, LSM14B, LYRM1, MACF1, MACIR, MAD2L2, MAGI1, MAGI3, MAML3, MAP1A, MAP1B, MAP2, MAP4K4, MAP6, MAP7, MAP7D1, MAP7D2, MAPK11, MAPK6, MAPK8IP1, MAPRE1, MARCHF9, MARCKS, MARCKSL1, MARK1, MAT2A, MAT2B, MATR3, MED13, MED25, MEGF9, MEIS1, MEIS2, METRN, MEX3B, MEX3D, MFNG, MGAT4A, MGAT5B, MGLL, MIB1, MID1, MKRN1, MN1, MOBP, MPP2, MPP3, MRPS23, MSANTD4, MSI1, MSI2, MSN, MSX2, MTCL3, MUS81, MXD3, MYBL1, MYCL, MYCN, MYO10, MYO1B, NAALADL2, NALF1, NAV2, NBPF1, NCALD, NCAN, NCK2, NCKAP5, NDNF, NDP, NEDD9, NEFL, NELL2, NEMF, NES, NETO2, NEUROD4, NEUROG1, NEUROG2, NEUROG3, NFASC, NFATC2, NGRN, NHLH1, NHLH2, NHS, NHSL1, NIN, NKAP, NKX2-2, NKX2-8, NKX6-1, NKX6-2, NKX6-3, NLGN1, NLGN2, NLK, NOTCH1, NOVA1, NOVA2, NPAS3, NPHS1, NPPC, NPTX2, NR0B1, NR2E1, NR2F1, NR2F6, NR6A1, NRARP, NRAS, NRCAM, NREP, NRG1, NRN1, NRP2, NSD2, NSMCE3, NTN4, NUAK1, NUAK2, NUCLEOLIN, NUDT11, NUFIP2, NYAP1, ODC1, OLFM2, OLIG1, OLIG2, OLIG3, OPTC, OTP, OTX1, OTX2, PABIR1, PABIR3, PAFAH1B1, PAIP1, PAK3, PALM3, PANK1, PAPPA, PAQR4, PARD3B, PARP8, PATZ1, PAX3, PAX5, PAX6, PAX7, PAX8, PBX2, PCBP4, PCDH15, PCDH17, PCDH18, PCDH20, PCDH8, PCSK1, PDE1B, PDE1C, PDE7A, PDIK1L, PDPN, PDZRN4, PELI2, PGBD1, PGM2L1, PHC2, PHF21A, PHF21B, PHOX2B, PHYHIPL, PIK3R3, PIM1, PIPOX, PKNOX2, PLAGL1, PLCH1, PLCL1, PLEKHA1, PLEKHA5, PLEKHA6, PLEKHH1, PLEKHH2, PLEKHH3, PLIN5, PLK3, PLPP6, PLXNA1, PLXNA2, PLXNB1, PNMA2, PNRC1, POLDIP3, POPDC1, POR, POU2F2, POU3F1, POU3F2, POU3F3, POU3F4, POU4F2, POU4F3, PPM1E, PPM1L, PPP2R5E, PPP6C, PRCD, PRDM13, PRDM15, PRDM4, PRDM8, PREX1, PREX2, PRICKLE1, PRKAR2A, PRMT2IP, PRMT8, PROM1, PROSER1, PROX1, PRTG, PSD, PSD3, PSMG4, PTBP2, PTCH1, PTF1A, PTGES3, PTGR2, PTMA, PTN, PTPN1, PTPN21, PTPRF, PTPRG, PTPRN2, PTX3, PXYLP1, PYGO1, QKI, QSOX2, RAB11FIP3, RAB27A, RAB33A, RAB8B, RACGAP1, RAI14, RANGAP1, RAPGEF4, RAPH1, RARA, RARB, RASAL2, RASL11B, RASSF2, RASSF4, RB1, RBFOX2, RBFOX3, RBM39, RBM4B, RBMX, RBPJ, RCOR2, RERE, REV3L, RFC3, RFX3, RFX4, RGMA, RGMB, RGS16, RGS20, RGS7BP, RHBDL3, RIMS2, RND1, RND2, RND3, RNF111, RNF122, RNF182, RNF220, RNF44, RPGR, RPL11, RPL27, RPL41, RPRM, RPS20, RPS8, RRAGD, RRM2, RRM2B, RSBN1, RTN4R, RUMY1, RUVBL1, RXRA, S1PR1, SALL1, SALL2, SALL3, SALL4, SAMD4A, SAP30, SASH1, SATB1, SBK1, SCHIP1, SCN8A, SCRT2, SCUBE2, SDCCAG8, SDK2, SEMA5B, SEMA6A, SEPTIN11, SETBP1, SF1, SFMBT1, SFRP1, SFRP2, SFXN5, SGTB, SH2B2, SH3BP4, SHANK2, SHF, SHISA6, SHROOM3, SIM1, SINHCAF, SIRT1, SKI, SKIDA1, SKIL, SLC12A2, SLC16A14, SLC16A9, SLC17A8, SLC1A2, SLC20A1, SLC22A15, SLC30A7, SLC35B4, SLC35F1, SLC39A11, SLC39A6, SLC4A7, SLC6A11, SLC6A6, SLC6A8, SLCO5A1, SLIT1, SLITRK2, SLITRK5, SLX4IP, SMARCD1, SMUG1, SNN, SORCS3, SOX1, SOX11, SOX13, SOX14, SOX2, SOX21, SOX3, SOX4, SOX8, SP8, SP9, SPAG9, SPDL1, SPEN, SPOCK2, SPRY2, SRCIN1, SRGAP3, SRPK1, SRRM4, SRRT, SRSF7, SSBP3, ST6GAL2, ST8SIA1, ST8SIA2, STK33, STK38, STOX2, STRN, SULF2, SVIL, SYBU, SYT6, SYT7, SYTL2, TACC1, TACC2, TADA2B, TAGLN3, TAL2, TAMALIN, TBC1D14, TBR1, TBX20, TCEA3, TCF12, TCF24, TCF4, TCF7L2, TDG, TEAD1, TEAD3, TENM2, TET2, TET3, TFAP2B, TFDP2, TGFBR1, THAP2, TIAM2, TIGD3, TLE1, TLE3, TLE4, TLK1, TMEFF1, TMEM132D, TMEM178A, TMEM196, TMEM229A, TMSB4X, TNIK, TNPO1, TNRC6B, TNRC6C, TOB1, TOP2A, TOX2, TOX3, TRAF3, TRAK1, TRAPPC10, TRERF1, TRIB1, TRIM2, TRIM24, TRIM36, TRIM71, TRIM8, TRPC4, TRPM1, TSHZ1, TSPAN11, TSPAN13, TSPAN18, TSPAN5, TSPOAP1, TTC32, TTC8, TUBA1A, TUBB2A, TUBB2B, TUBB3, TUT4, TXLNG, UBE2E2, UBE2Q2, UBL3, UBN2, UBTD2, UGCG, UHRF1, UNCX, USP3, USP34, USP38, USP46, USP49, USP7, VANGL2, VAT1, VEPH1, VEZF1, VGLL4, VIM, VSX1, VWA1, WBP4, WDR44, WDR47, WNT3, WNT3A, WNT4, WNT5A, WNT7A, WNT7B, WSCD1, XKR6, YWHAH, ZBTB10, ZBTB12, ZBTB16, ZBTB18, ZBTB20, ZCCHC12, ZCCHC14, ZDHHC8, ZEB1, ZEB2, ZFAND5, ZFHX2, ZFHX3, ZFHX4, ZFP36L1, ZFP91, ZFTA, ZIC1, ZIC2, ZIC5, ZKSCAN1, ZMAT4, ZMIZ1, ZMIZ2, ZMYM2, ZNF219, ZNF281, ZNF292, ZNF367, ZNF397, ZNF423, ZNF48, ZNF503, ZNF521, ZNF536, ZNF606, ZNF608, ZNF644, ZNF654, ZNF710, ZNF775, ZSWIM6
